Paper: PMC11860818
Source: Rummagene, which extracts columns of genes from supplementary tables. Genes are given as human symbols even where the study used another organism, and not in the table's order.

Column: toxins-17-00051.nxml-Table_8-Genes
Genes (13): ACTB CLDN1 CLDN5 HMGCR HPRT1 IL10 IL6 LEAP2 MUC2 SLC15A1 SLC2A1 SREBF2 XDH
